Source: Rummagene, which extracts columns of genes from supplementary tables. Genes are given as human symbols even where the study used another organism, and not in the table's order.

Genes (142): FERMT1, SIGIRR, CTSC, CDRT15, F2RL1, EPHA2, ACOX2, E2F8, EGR1, E2F1, ETV1, CDCP1, TNFRSF1B, PHLDA2, FANCD2, IGFBP4, FGF1, KLK6, NCAPH, SPRY4, SEMA6B, PLAU, CD68, KRT18, NRROS, S1PR3, BIVM-ERCC5, MIA, EGR3, LTBP2, GJB3, PDE2A, F2RL2, MCM7, ZG16B, OSR1, TMEM179, RXFP4, ROBO4, COL13A1, PRRT4, BCL2, GINS4, PASK, RRM2, PLAUR, E2F7, ASB18, ITGB6, MYEOV, TERT, SYN1, CMTM1, SERPINA3, IL12A, KRT81, DUSP7, MYH16, ITGB4, LRRC26, KIAA1755, GLDC, FOSL1, SHH, CLCF1, POLA2, MMP1, RBPMS2, TGM2, VGF, SDC1, TAF5, SLC37A2, ETV4, ITGA10, SERPINA1, ABCA4, CALB2, EGR4, LIF, TCF7, PLXNA1, DMC1, TOX2, SRGN, GPR3, SAPCD1, ABCA10, ANKRD35, PDE10A, NES, ANKRD20A1, SLC20A1, DUSP6, A2M, PTPRZ1, MYBPH, EPS8L1, GJB4, SH3TC2, GAS7, LYZ, AGT, SOX9, CNIH3, PMEPA1, NTSR1, TMEM158, FGF22, TENT5A, GGT5, SPRY1, SERPINE1, UTP14C, KRT86, WFDC3, TAFA3, POLR1G, RSKR, RASGRF1, DUSP5, PRSS33, SCHIP1, MCM10, CSF3, NPAS2, KCNK5, NPTX1, LAPTM5, ADAMTS4, CFP, CACNB2, THSD4, MFSD2A, NT5E, ETV5, PRND, TMEM132E, TNS4, PTX3, KCNN4, ADORA1
Column: mmc3.xlsx-Foglio1-LC2_BBCl_DOWN_LC2_BBClx3_vs_Untreated

Genes (67): ITGA3, BIVM-ERCC5, SELENBP1, SYN1, RASGRF1, FKBP6, MAP2, PDZK1IP1, H3C12, COXFA4L3, ANKEF1, HLX, NKX1-2, LMNTD1, SFMBT2, COL1A2, KLK8, C7, SHOX2, KLK5, KLK6, LRP1B, CSF1, SPINT2, TMEM40, PLCB1, FGF9, ATP2B2, COLEC10, TOX2, NR5A2, MIA, SCG2, ATP1B1, FRAS1, EMCN, STAC2, CACNA1A, MEIS2, CSF3, NNT, COL3A1, RTN1, PCDHGA6, PCDHGC4, LRRC7, ANK1, LAPTM5, PIEZO2, IGF2BP1, NTS, LIPG, ATP5MF-PTCD1, FZD8, PCDH1, ALDH3A1, CYP2S1, KLK7, IFIH1, KANK4, CD14, ZNF608, ZNF558, SLC11A1, SYTL2, EN2, CARD16
Column: mmc3.xlsx-Foglio1-LC2_BBCl_UP_Parental_vs_LC2x3

Genes (49): GIMAP2, SH3BGRL2, ARHGAP22, DNAJC6, GNAQ, SORL1, NKX2-1, LMO2, CSTA, GPR63, CXCL5, PTX3, CNRIP1, KRT81, HLA-DPA1, FAM131B, MCC, FNDC1, GLUL, ATP10D, GCNT1, FSTL5, ATXN1, WLS, ATRNL1, TRIM9, SYTL4, PEDS1-UBE2V1, SLITRK3, ST3GAL1, ARNT2, HS3ST3B1, RAPGEF5, SIX2, FRMD6, RNF217, ENOX1, MSRB3, DNAJC12, JPH1, OSTF1, OXR1, C1orf21, NEURL1, ODAD2, SMIM10L2B, WNT5A, FOXQ1, LRP12
Column: mmc3.xlsx-Foglio1-LC2_BBCl_DOWN_Parental_vs_LC2x3

Genes (1205): NOSIP, THSD7A, ABR, LRRC8C, TMEM53, ACSL5, KCNAB2, SUDS3, GAREM2, PLA2G4C, SNX19, SNRNP200, TOM1, KLF8, CCDC177, CYP1B1, BBS5, NALCN, ERCC6, SLC25A4, SLC26A5, LOXL3, RIBC1, LCE3C, TXK, CDKN1B, CAPN7, FZD10, ACTRT2, ECHS1, STAG2, GRWD1, VRK1, CEACAM21, SELL, SBNO1, ATP5MG, FOXN4, SRSF2, ZBTB14, SMARCA2, LSM8, GCKR, SUPT6H, TPRN, RASSF1, CDC6, SENP8, KXD1, FAM216B, PPP3CB, OTOP2, CHURC1, DHX8, GSTO1, TSPAN33, NCDN, GLYR1, C2orf72, RDH12, FHAD1, GSX1, MAPK8, FMN2, ERAS, TMEM31, CD1E, MALRD1, SCML1, POLR2F, ZNF626, SOX4, RALA, LRSAM1, RGS16, GRXCR2, TSGA10IP, MKLN1, PLEKHG6, H1-3, PSMD5, SCN2A, ANKUB1, MAPK1, LY6K, WWP1, OR1N2, SPTBN5, ZDBF2, TMED1, PLK1, ABLIM1, NDUFAF4, SOCS4, PIGV, TRIM3, PTPN2, SDHAF2, TEAD1, HDHD2, MLH1, EFCAB11, GFER, PPA2, ELK3, IMPG2, SBSPON, DAZAP2, TIPARP, TMEM132A, ZSWIM3, MTCL3, FOXF1, OR10A7, NICN1, CD19, LRRC75B, ZFPM1, LRRC61, TNFRSF10D, RGS12, POU5F1B, SSTR5, TMEM50B, OR5J2, PANX2, DNAH5, ADCY5, ZNF783, OR1M1, DPY19L4, KSR1, ERICH5, GPNMB, SMC3, CD93, TUBB6, ELF4, EIF3A, FAM161B, IK, HSPA1A, REL, ACOXL, CFDP1, CNGA4, PRKCI, ATXN7L1, MED30, SLC25A48, FOXD2, RENBP, NMUR1, AQR, JCHAIN, CYB5R2, ARMC1, LIMS2, HAUS4, FBXO45, TEAD4, TAF11, DDIT4L, RRP8, GPR50, C6orf141, EIF2B2, GTF2A1, UBL4B, MYEOV, RAB3A, TSEN15, ZCCHC13, LSM6, OR4C13, ITGB6, BRD3, SOX9, RYR1, NDOR1, EIF1AX, BTD, SAMD15, TRPC4, NMNAT1, NEUROG1, COQ6, KRT75, LMX1B, DHX15, BTG4, ITGAL, PPP1R3B, CD1D, ARLN, PDPK1, CNPY3, SLAIN1, DKKL1, SERPINB9, PIWIL4, TOMM22, DRC11, FFAR3, L3MBTL4, EFEMP2, TXNRD1, CCDC170, ZBTB43, BMP7, LYN, EPHX1, SNRNP27, COG5, PDE7B, GANC, RNF151, MAOB, NADK2, REEP2, LRIT1, HDC, MEFV, MAMSTR, TERF2IP, RARS1, KLC1, CCDC146, ZNHIT6, FLCN, ZBTB1, USP9X, SH3RF1, TTC28, ZNF420, TIMM50, CD58, TNF, DNAJC15, APPL1, TCF7L1, CARD9, CIC, TBC1D13, FEN1, ADAMTS12, S100A16, CMTR1, KLHL9, BPI, CEP19, IZUMO3, PPP2R5C, CARNMT1, SUSD4, ETS2, PIERCE1, SLAMF6, NUP93, HMGN1, P2RX2, ABCC11, DCAF8L2, HYCC1, DRD2, NPIPA8, KRT39, STX1B, VPS26C, XYLT2, LYZL4, PSMG3, ECM1, VRK3, PMF1, NADK, YJU2B, TREX1, FBXW12, KPTN, FABP3, ARSA, TM7SF3, BROX, LDHC, CCDC86, CEP85L, SLC15A5, COMMD10, NFS1, IDH1, CTSG, IP6K2, TMEM94, SEZ6L, SP140, SPAG9, GNPDA1, DEFB105A, CNDP2, ADGB, KANSL2, NUDT13, DTNB, AADAT, HES4, ZSCAN9, MAD2L2, MSH3, NOC4L, WBP4, MAFA, INTS8, TTC31, ADORA2B, PRRG3, HENMT1, MAPKAPK2, SIRPD, DCAF16, FOLR2, RASSF9, SLC4A7, LDB1, TAF4B, PAFAH1B3, GHITM, DNASE1L1, ASPSCR1, LAMTOR3, LMAN1L, REC8, SHCBP1, NPIPA7, COL13A1, ATP6V1F, TOP2A, PRR21, SLC25A1, PPP1R2, AUH, ZNF835, SLC7A6, PPP1CB, SMIM23, BLTP3B, RETREG1, CCDC144A, EFNB3, SMIM11, DEAF1, BORA, TREML2, CT55, SPN, FRMD8, ZC3H3, TUT1, MEPCE, ZSCAN31, SIN3A, FRS3, PRSS55, VILL, TMPPE, RDH13, CPLX4, LRRC56, POT1, OLFML2A, SAR1B, NFYB, HBB, LECT2, C5AR2, TRIM7, OR6C76, CEP97, HHATL, POLR2C, DEFB114, MED28, BUB1B, PNISR, CDCA3, RASA1, MARCKSL1, HLA-A, DNM1L, NONO, HOXB4, REV1, RBBP6, CMTR2, IDE, ZNF75A, ZFPL1, GEMIN2, MROH1, NAA60, RNF182, TAS2R8, SPDYE2, DPY19L1, TNNI1, H2BC14, IKZF4, ZC3H12C, SPMIP8, VAV3, SAGE1, CCT4, TEX36, PATJ, IRF9, FASLG, SERTAD1, RASSF5, TMPRSS11E, RAB11FIP2, TMOD1, DZIP1, FOXD4L5, C5orf34, RECQL5, MED21, UBAC1, PGAP1, CFAP221, ELF2, DOT1L, ART1, ADH5, GPA33, PYGO1, EXD1, POMT2, MEIS2, PI3, ZKSCAN2, SANBR, CCNL2, ZSCAN20, OR2M7, OR1E2, RSAD2, EBF2, TMEM236, IFIT3, SYTL4, INHBE, MAP1LC3A, DRC8, TMIGD3, AGPS, CAVIN3, TRMT2B, NCOA3, SPANXN1, HGS, UBE3A, IGSF6, SHC2, CREM, CHCHD3, CSF3R, USP17L17, PRPF6, LCE1E, GKN2, C1QL1, UHRF2, SCGB3A1, PTPRQ, PTGDS, EID2, PERP, WAS, PPP1R3E, SEMA7A, LINGO3, HEBP1, C19orf47, BRK1, MMP2, RAD17, MEI4, ANKRD34A, SYNGAP1, GSG1, P2RY4, PRAMEF11, CLCN6, OTUD7A, RPS15, ARSD, PRPF18, CAMK2G, CDH19, ARAP1, GAGE10, RBIS, AP3S1, CHD5, IL2RB, DDI2, PRC1, SYTL5, C14orf39, ERLIN1, RBP5, SOX15, ARAP3, ITPRID2, DNPEP, TMEM132B, HOXC8, NXT2, FAM227A, PPFIA3, ACLY, GPATCH3, CGRRF1, KCND1, RPL23, CSTF2, AMPH, IQCH, OAZ2, DSN1, RAET1E, PGGHG, PHLDB2, CPT1B, HSPA12A, NDEL1, OR2A4, PSMB6, DCTN6, KHK, SNAPC3, PCDHGB6, HHLA1, AACS, MYBPHL, NOL3, CHRND, SLC38A9, L3HYPDH, PRKG1, SST, TPBG, CPA4, FLVCR2, TENT5C, ACSM2A, ZNF28, CBLL2, PPEF1, RFLNA, HOXB5, EVPLL, PEMT, WNT2B, ZNF276, GPS2, C17orf67, IGFL2, LSM3, TSPAN31, ZNG1B, FAM171A2, HSD17B3, NTMT2, MAP3K3, ADAR, STX1A, ALOX12, ERG28, TBX3, NUP98, TPSG1, MYL5, RPL38, VWC2L, CAPN3, AAMDC, CACNG8, COPS9, ZNF614, UQCRHL, GSPT1, SLC19A1, GPR107, STPG3, POP5, PLEKHG3, NYAP2, BCL2L13, MTMR2, HP1BP3, METTL23, APOL3, HSFY1, KAT6B, TICRR, FERD3L, DEFB135, TFAP2E, SNCG, POLR1G, PALM3, SOHLH2, DNAJC19, GEMIN6, ATP5PO, SERINC4, SPINK14, CYP4F22, IQCF3, URGCP, ITGAM, RASGRP1, GNL2, AHSG, CDK5RAP1, RAB40B, MAMDC4, CCDC178, EIF2B1, COPS2, CDCA7, AARSD1, SPIRE2, NEUROG3, NACAD, MGAT5B, NOA1, MST1, LIPK, COL14A1, OR10A4, PDE4DIP, OPCML, ATRIP, PSMB7, COA4, DNTT, TPCN1, SLC36A4, RIN3, EIF1AY, NTHL1, CRK, MSL2, BIRC7, COP1, TBX6, ST3GAL3, FAM89B, PRPS1L1, GPR20, TNXB, MRPS18A, RALGDS, SF3A2, FAP, MRPL28, MCOLN2, RFX8, IGSF11, SIM1, LRRC49, H3C4, CASP8, TRIAP1, POLN, RPS27, SEC31A, RPL18A, KLRB1, THAP6, SLC1A1, RPL27A, ALMS1, RPL13A, S1PR2, CPSF7, GAGE2D, GMFG, DRC9, CYP24A1, DEFA6, ZNF878, P4HTM, OR2T29, TMEM278, E2F5, FBXO39, TRPC7, NAPB, HASPIN, NOC3L, BICDL1, TMEM41B, GPC1, PGM2L1, TET3, APOL5, BIRC3, PIK3IP1, OR51G1, CSTA, DRD3, MRPS2, ZNF615, EXOC8, HGD, HPN, FCHO2, RGS4, USP48, SLC22A11, TRAPPC5, ZBTB26, ADAT1, TMEM263, STN1, SMG5, MSX2, MS4A15, ATOH8, DPYD, ETV1, CNTN5, BNIP2, ADAM9, CPA2, EPSTI1, VAV1, ZNF207, ZNF777, ADIG, ELK4, SLCO1B3, POU4F2, HDDC3, MPZL2, NTSR1, LRR1, FBXL8, PLRG1, FCN1, SLC39A1, NKAIN4, TXLNG, SYTL2, CDC37, KLRD1, XPR1, CLK3, TRAPPC8, TCP11X2, MICAL2, KMT2E, ADAMTS5, OSGEPL1, SLIT1, SLCO1C1, RAPGEF4, KCNG4, SMN1, CZIB, UHRF1, CST11, FAM131B, ACSS1, TMEM209, CDC40, HNMT, MRPS31, CWF19L2, FRG2B, TP53INP1, SLC25A28, NLRP8, ZNF473, POMP, KLK2, OTX2, DCAF12, PIEZO1, BRD8, PDSS2, TUBA1A, SRSF6, GALNT7, MYCL, PIGK, CXCR2, PPP2R2B, POLR3H, CLDN8, PIP5K1B, RILPL2, RGPD1, SMARCAD1, SF3A3, SELENOM, LCE4A, DUSP10, NBPF15, SVIL, BPHL, DHH, ZNF665, TEKTL1, GMPPA, ATAD2, SLC25A26, GTF2A1L, CCDC183, OR52I2, TAF15, SPTB, CES5A, PLEKHD1, DRAM2, B4GALT5, CAPN6, CCDC157, NEDD1, CARD6, RPS13, MECR, NIPSNAP3B, BABAM2, SF3B3, PRSS3, FABP9, ELP2, MTHFSD, CIMIP2C, OCRL, ANXA1, ZBTB45, HIPK1, HSF2, ATG16L1, RNF103-CHMP3, CYP27A1, RBP1, EMX2, REM2, ZNF483, CARMIL3, CREB3L4, PLCB3, MNMIP1, RPS18, ATP1B1, ADPRS, ZNF823, TTC3, U2AF1L4, ANKRD7, WEE1, COPA, SNU13, PLEKHA4, PTGER4, OR2AG2, ZNF256, TMEM150B, FBXL18, ZNF552, KDM8, HRCT1, BCCIP, GRPEL2, BACH2, SULT1A4, TMEM150A, DSC2, MED7, GRXCR1, GALNT2, IKZF5, GLS, TBC1D9, SLC6A16, DNAJB5, SASH1, KANSL3, CAP2, CTNND1, SNX2, ZFY, PSMB5, CCDC89, GGN, CRB2, SLC44A2, FA2H, TRDN, SERPINC1, PINK1, CTPS2, TMCC1, SPAG11A, TFDP3, ANKRD28, WFDC6, C6orf47, KRTAP4-11, ELL2, TNP1, CDIPT, FAM133A, SLC10A7, ZNFX1, YPEL2, PCDHA8, MED14, ZNF208, EBF3, CDH6, HIF3A, NXNL1, SUCNR1, OR5D13, TRAPPC2L, ADAP2, PPIC, RTN4, TAGLN2, GOLGA8N, APP, MAN2C1, UBL3, POC1B, RPL36, TMEM14A, MIMS1, RGL2, SV2B, LHFPL7, CADM4, MAGT1, MUC5B, SLC23A3, LST1, RAB3GAP2, TOR1B, SPATA22, ARHGAP26, PGA5, KMT2A, HDGFL2, SHLD1, CNOT1, FOXH1, CPD, AHCYL2, MTRFR, DTL, TBC1D23, CEACAM7, ATP5F1B, PHRF1, VSIR, OXCT2, CITED1, EIF3M, FAM78A, SH2D4A, GPANK1, PKDCC, TMEM273, RTF2, HBD, HSBP1, EFNB1, ZC3H8, B3GAT2, CXXC5, ITSN2, ARHGAP45, POLR2G, TGFB3, TXNL1, NOL4, SART3, TPTE2, TIPIN, DDX11, PUS7L, AKAP10, TAS2R42, RNF224, TFIP11, PRDM9, KMT5B, KCNQ2, SMAP2, FSTL4, LGALS8, LSM2, RHNO1, BLTP1, MSR1, OXSR1, GABRA4, CEP63, TTBK1, ARMCX2, TANGO6, ARCN1, ZNF155, RRM1, STK26, METTL4, HPS6, GOLGA8K, PNRC1, TFDP1, PTPN18, LRRN2, EDA2R, MYH6, RCN1, SAP130, MEIS3, C3AR1, XKRX, H4C12, PRM1, CLCF1, TMC1, MRPS16, MTA3, ZNF384, SPAG17, SSU72, CRAMP1, ACTR8, ANO2, MAN2A1, B3GALT4, SLC25A5, GNAZ, SFT2D2, NBPF10, RBM26, BZW2, APOD, ADRA2A, STEAP4, LYPD4, ZNF655, OAT, KATNAL2, IFNA5, PPP6R3, ZNF607, PRKAA1, OR8B8, PIGL, OPN1MW, KIF27, CYREN, TYW3, SHMT1, SEMA5A, ARHGEF2, BLOC1S3, TMSB10, TMEM190, FAM169A, LCE3A, MCUB, GRIN2C, THAP11, CFTR, POLR1C, NDUFB3, PABPN1L, COL11A2, DLGAP1, SMAD1, PRPF19, ELAVL2, OR2A7, METTL3, GLE1, CLIC3, PSMD9, SLC6A14, PROSER3, TUBA1B, BTBD9, SVEP1, UPF1, RPL27, ITGA6, POLR2D, KCNH5, EXO1, SPRED2, NDUFS8, CXXC4, CRYL1, CIB1, NEK2, C2CD4A, ASB7, IVD, BTN3A3, FBXO32, STC2, GKAP1, TAB3, AKAP13, BBS2, NUTM2A, BMP10, WASHC1, PEX6, ANP32D, PMP22, PSKH2, RMI1, AGTPBP1, MPHOSPH10, ENTPD4, RPUSD1, SIDT1, MSTO1, AGAP3, ESRRG, GAS2L2, GPR160, AP5M1, ELK1, TCTN3, NPIPA1, AHRR, ANKMY1, MMP21, NINJ1, STIL, TIAM1, RAD54L, GPBAR1, H3C11, HSD17B6, CCL24, DSG3, ASCC3, THSD4, TSLIG3B, SPATA31A6, LEO1, WDR1, PPIAL4G, ZNF41, B3GNT6, KCTD5, WDR74, CFAP97D1, SLC25A10, GARIN2, H2BC15, TLCD1, DLGAP5, MYO18B, C19orf84, ATP5MC1, GLDC, ERCC4, SFPQ, OPN4, PLPPR2, CTLA4, IQGAP2, RHOBTB1, ATP8A2, ZC3H12D, PLA2G12A, IGLL1, RBMY1J, FOXI1, MARCHF9, CCDC27, SSH3, ANKRD12, SCN11A, MBOAT7, PDCL2, LRRC14, OR6C1, TRRAP, DOLPP1, ZNF574, FARP2
Column: mmc4.xlsx-Foglio1-Genes

Genes (431): DBN1, RPL18A, RPL15, LGALS1, DRG2, VARS1, CANX, EIF6, EIF5B, ABCF1, EIF5, PELP1, RPS15, ACACB, COPS7B, PCMTD2, WDR43, RPL6, EBNA1BP2, PDCD11, FLG2, LYZ, EIF3L, PC, HDAC1, APRT, RPS9, CCT8, DDX54, ADCY1, PUF60, H1-3, NUP133, RPS27L, SNRPA1, EIF3I, SBSN, RPS16, ALB, DHX37, FASN, RALY, GPS1, NPM3, KRT10, RANGAP1, IPO4, CSNK2B, NOP2, MOV10, BAZ1B, RPS14, DDX21, NLE1, LMNB2, ACTG1, CASP14, CTPS2, ELAVL1, A2M, MCM6, NGDN, PABPC1, EIF3G, RPL10A, BLMH, RTN4, TP53, UBE2R2, RPL37A, ANXA1, CCT7, LAS1L, CD2BP2, DSC3, WARS1, WRNIP1, PRPF19, CENPB, EIF3K, ALDH3A1, PWP2, XRN2, DLST, SERPINB12, RUVBL1, RPL5, HSPH1, LMNB1, SRSF7, SF3B3, HECTD3, NHP2, KRT1, BCCIP, RAN, CSTA, SSRP1, ACTN1, SNRPE, KRT80, CLTC, SNRNP200, WDR18, NAP1L1, PURA, PRMT3, PABPC4, COPS8, PRKDC, IMMT, C1orf35, S100A8, DHX30, UBR2, NHERF2, FBLL1, RPL38, RPL13, RPL8, RPS29, SSR4, DDX42, SSBP1, PFKL, RPS23, DHX15, HDAC2, RPS4X, PSMC5, SLC25A11, CPNE3, RPLP2, HADHA, TMPO, RPS27, MTA2, RPS28, CAPZA2, SNRPA, NASP, RPL35, HSPD1, EEF2K, RPS17, WASL, ARG1, SLC25A5, THOC6, RPF2, CERS2, ATP5PO, RPL4, CCT6A, USO1, PRDX2, COL6A1, ACBD3, SART3, RPL23A, RPL7L1, EIF3D, PCCA, HNRNPH2, SLC25A3, MCM2, NOP56, PGAM5, MACROH2A1, AHNAK, HNRNPC, RPLP1, MSH2, EXOSC2, SUPT16H, RAB3GAP2, PDHA1, RPA1, PLEC, FLNC, RPS11, RPL18, LARP1, H2BC17, LMNA, RPL32, MYH9, ILF3, NCAPG, KRT18, RPS13, NAT10, PURB, PWP1, IMPDH2, ACTR2, ANXA6, IPO7, JUP, TCOF1, PRPF6, KRT9, SHROOM3, SART1, RCC2, CASQ1, TOP2A, FN1, RPS3, CCDC59, VIM, RPS7, KRT14, S100A9, GTPBP4, DDB1, RPL30, PES1, UQCRC2, UPF1, UTP14A, DNPH1, THBS1, STAU1, C8orf33, AHSA1, RPL11, NRDC, CAT, ZNF326, RPL31, RPS8, SMARCA5, FABP5, PPP2R2A, HNRNPL, ANP32A, ARMCX3, RACK1, DCAF10, DDX23, MYH10, PCMT1, RPL22, YBX1, SMU1, MRE11, CAPZA1, NAP1L4, EIF3M, NEMF, RPL34, EEF2, TUBA1C, DHX9, SRRT, NT5C2, NHERF1, BUB3, POLR2A, KRT6A, KRR1, CTPS1, SNRPD1, H2AC21, MYL6, ACTN4, DMBT1, SLIRP, TUBB6, HAT1, RPL9, PRPF8, CSNK2A2, LIMA1, SURF2, SAMHD1, DDX17, FBL, SAFB, DDX27, ARIH2, MCCC2, PRMT5, NPM1, MRPS22, CAND1, MYO1C, RPS18, RPL27, NOP10, P4HB, SEC63, COPA, RPL7A, EEF1G, CAPZB, POLR3C, ACP1, CAD, COL6A3, RPS21, FLNB, PHB2, ERH, RABGGTA, PIP, PTBP1, SPOUT1, TUFM, NOB1, NSUN2, FLG, DKC1, KRT3, RPL7, RPL35A, YWHAQ, S100A6, DDX1, HNRNPA0, SERPINH1, GYS1, COPS6, SRSF9, RPL28, RPS3A, TRIP12, KPNA2, CALML5, HP1BP3, ANP32B, SF3A1, RPF1, CBX1, POLR2B, NIP7, PTGES3, KPNB1, IMP4, FXR1, RPL36, MAPK1, FKBP4, RTTN, TRIM21, HMGB1, RSL1D1, RUVBL2, ITIH2, RPS5, HNRNPH1, CBX3, GATAD2B, AAAS, EEF1D, AZGP1, MACROH2A2, DSG1, NOP58, WDR12, PYGB, KIFAP3, POF1B, PKP1, PRDX1, RPS25, AP3D1, MCM5, GNL3, TRPC4, DSC1, KRT78, DHX40, KRT4, DDX46, COPS4, HADHB, TUBB3, TNRC18, RPS6, ENO1, RPL10, PDIA6, ILF2, SSB, CSTB, BOP1, COPS7A, MRPL38, NUCLEOLIN, PFKP, EIF3F, RPL21, KRT19, TSR1, NONO, ARHGEF2, WDR77, CCAR1, UBXN7, ERF, H1-4, COPE, RPS20, PPIL4, NUP107, GTF3C5, SNRPD2, HMGB2, H1-5, CPSF6, NES, ATP5F1C, SFPQ, SF3A3, H1-2, HRNR, PRPH, BRCC3, RPL14, PPIL3, RPS19, WDR55, COPS3, RPL19, RPS12, HSP90AB1, SNRPD3, EIF3E, TNNC2
Column: mmc5.xlsx-Foglio_1-Gene_names

Paper: PMC13714175 (part 2 of 2)
